Paper: PMC8456780 (part 2 of 10)
Gene lists read by software from the paper's tables and supplementary files (Rummagene). Names were converted to human gene symbols, whatever the organism studied; row order is not kept.

Column: mmc7.xlsx-cl4_FL_vs_other_tissues-Supplemental_Table_6_Significantly_upregulated_genes_for_each_tissue_per_cluster_related_to_STAR_Methods_Quantification_and_Statistical_Analysis
Genes (18): CD83, CSRNP1, CXCL2, CXCL8, DDIT3, DLK1, DUSP10, DUSP2, DUSP6, GADD45B, H2AC8, HMGCS1, HOPX, IER3, MAFF, PTX3, RGS1, RGS2

Column: mmc7.xlsx-cl4_FBM_vs_other_tissues-Supplemental_Table_6_Significantly_upregulated_genes_for_each_tissue_per_cluster_related_to_STAR_Methods_Quantification_and_Statistical_Analysis
Genes (29): ANXA1, ATF3, CD83, CSRNP1, GADD45B, H2AC6, H2AC8, H2BC21, H2BC5, HSPA1B, ID2, IGLL1, KLF2, KLF4, LMNA, MAP3K8, MPO, PLK3, PRTN3, PTX3, RAB11FIP1, RGCC, RHOB, S100A10, SERTAD1, SKIL, TIPARP, TNFRSF12A, ZFAND2A

Column: mmc7.xlsx-cl4_PBM_vs_other_tissues-Supplemental_Table_6_Significantly_upregulated_genes_for_each_tissue_per_cluster_related_to_STAR_Methods_Quantification_and_Statistical_Analysis
Genes (190): ABHD17A, ACSM3, AFF1, AHNAK, AKR1C3, AKT1, ANKRD13D, ANXA1, APBB1IP, AREG, ARFGEF1, ARHGAP22, ATF7IP, ATP2B4, BCL7C, BRI3, C1orf21, CASP8, CAST, CAVIN1, CCDC171, CCDC57, CCNY, CD38, CD81, CDK13, CEP350, CLEC2B, CLU, CPT1A, CREBZF, CRHBP, CSF3R, CSNK1G2, CSNK2A2, CTBS, CTDSPL, CXCR4, DEAF1, DIPK1B, DOCK8, DUS1L, ECI1, EIF4G3, EMID1, EREG, ERG, ESYT2, EXOSC6, FAM117A, FAM89B, FHL1, FKBP5, FLNA, FMNL1, GATAD1, GLS, GOLM2, GPSM2, GRK2, GRK6, GTPBP6, GUCY1A1, GUCY1B1, HEXD, HSH2D, HTR1F, IL18, IMPA2, ITPR2, KLF13, KLF9, LAIR2, LENG8, LNPEP, LPGAT1, LRRC75A, MAN1A1, MBD2, MBP, MCTP2, MED12L, MED13L, MGAT4B, MPRIP, MSRB3, MT-ATP8, MT-ND6, MTURN, MXD4, MYCT1, MYO9B, NFIC, NFIL3, NIN, NPDC1, NSMCE3, NT5M, NUMA1, OGT, ORAI1, ORAI3, PARP14, PAWR, PAXBP1, PBXIP1, PCDH9, PCNX4, PGAP4, PHACTR2, PHC2, PHKB, PLAAT4, PLCG2, PLEKHO1, PLXDC2, PPP1R35, PPP6R1, PRH1, PRKCB, PRKG2, PSMB9, PTGER2, PTMS, PTPRA, PURA, PURB, QKI, R3HDM2, RABGAP1, RETREG2, RNF169, RNF19A, RNPEPL1, ROCK2, RPAP2, RPS6KA3, RUFY1, S1PR4, SAMD1, SAMD9, SAP30, SATB1, SESN3, SIK3, SIPA1, SLC12A6, SLC25A29, SLC66A2, SLK, SMAP2, SMIM3, SOS1, SOX12, SPPL2B, ST8SIA6, STAT5B, STK11, STK17B, SYK, TARBP1, TET2, TFEC, TGFBRAP1, THAP12, TLK2, TMEM259, TMEM65, TNRC18, TRIM56, USF2, UTRN, VAV3, VEGFB, VKORC1L1, VPS13A, VPS13C, YPEL3, ZBED3, ZBTB20, ZDHHC2, ZFC3H1, ZFPM1, ZFX, ZMIZ1, ZNF37A, ZNF385D, ZNF439, ZNF787, ZNRF1

Column: mmc7.xlsx-cl4_ABM_vs_other_tissues-Supplemental_Table_6_Significantly_upregulated_genes_for_each_tissue_per_cluster_related_to_STAR_Methods_Quantification_and_Statistical_Analysis
Genes (298): ABCC5, ABO, ACBD3, ACSM3, ADNP2, ADRA2A, AFF1, AGO1, AHNAK, AKAP8L, AKR1C3, AKT1, ANKHD1, ANKRD13A, ANKRD13D, ANXA1, AP1G1, AREG, ARHGAP21, ARHGEF12, ARID2, ARID5A, ARL8A, ARRDC3, ASXL1, ATAD2B, ATG14, ATOSA, BACH1, BCL7C, BCR, BHLHE40, BPNT2, BRD1, BRI3, BROX, BTBD2, C1orf21, C8orf82, CASP2, CAVIN1, CCNT1, CCNY, CD151, CD81, CDADC1, CDC14A, CDK17, CDKN1B, CHP1, CHPT1, CHST11, CLEC2B, CLU, COG3, CPT1A, CREBBP, CREBRF, CREBZF, CRHBP, CSGALNACT2, CSNK1E, CSNK1G2, CSNK2A2, CTDSPL, CYLD, DDHD2, DDIT4, DDX39B, DHRS11, DMXL1, DNM2, DSTYK, DUS1L, DYNLL2, DYRK1A, EMID1, EP300, EPC2, EREG, EXOSC6, FAM76B, FAM91A1, FBRS, FBXO3, FBXO33, FEM1B, FHIP2A, FHL1, FLNA, FMNL1, FURIN, GALNT2, GLTP, GNA12, HAPSTR1, HAUS2, HBB, HBP1, HDGFL3, HIPK1, HOXA10, HTT, IER5, IFITM3, IL18, IMPA2, INAFM2, INO80, INO80D, IP6K1, IRAK1, IRAK3, IREB2, JMY, JOSD1, KAT7, KCMF1, KDM3A, KLF13, KLF3, KLF9, KLHL24, KMT5A, LPGAT1, LPIN2, LRRC37B, LRRC75A, LTC4S, MAML3, MAP3K8, MAPKAPK2, MBD2, MED12L, MED13, MED13L, MED23, MEX3C, MGAT4B, MLLT6, MOB1B, MORC3, MPND, MPRIP, MSANTD3, MSRB3, MT-ATP8, MTA2, MTURN, MXD1, MXD4, MXI1, MYCN, MYO9B, MYSM1, N4BP2L1, NEDD4L, NFIC, NFIL3, NIN, NPDC1, NRGN, NSMCE3, NT5M, NUP98, OGFRL1, OPTN, OSER1, OSGIN2, PBX3, PCDH9, PCIF1, PER1, PHC2, PHC3, PHTF1, PIK3CB, PKN2, PLAAT4, PLEKHA3, PLEKHM2, PLXDC2, POM121C, PPM1A, PPP2R2D, PRKAA1, PRKD3, PTAR1, PTBP2, PTBP3, PTMS, PURB, PYGL, QKI, RAB11FIP2, RAB21, RANBP9, RAP2B, RBM15B, RBM33, RC3H2, RCOR1, RELB, RFLNB, RFNG, RHOB, RICTOR, RIOK3, RLF, RNF103, RNF169, RNF19A, RNF38, RNPC3, RPS6KA3, RREB1, RUFY2, RYBP, SAMD1, SAP30, SAV1, SCARB2, SDE2, SEC14L1, SERAC1, SERTAD2, SH3GLB2, SIAH2, SIK3, SKIL, SLC25A29, SLC35D2, SLC66A2, SLC9D1, SLK, SMG6, SMIM3, SMOX, SNRK, SOCS2, SOCS3, SP3, SSH2, SSX2IP, STAM, STK17B, STK24, SYNJ2, TAPT1, TET2, TGFBRAP1, THAP12, THUMPD2, TLK2, TMEM65, TRAPPC10, TRIM38, TSPYL2, TSPYL4, TTC21B, UBE2H, UBXN2A, UBXN7, UIMC1, UNK, USF2, USP12, USP6NL, USP7, UTY, VAV3, VCPIP1, VEGFB, VTI1A, WHAMM, WWC3, YES1, YPEL3, ZBED3, ZBTB20, ZBTB8A, ZCCHC2, ZDHHC2, ZFP36L1, ZFP91, ZNF12, ZNF254, ZNF350, ZNF385D, ZNF431, ZNF555, ZNF639, ZNF708, ZNF766, ZNF787, ZNF791, ZNF800, ZRANB1

Column: mmc7.xlsx-cl5_eFL_vs_other_tissues-Supplemental_Table_6_Significantly_upregulated_genes_for_each_tissue_per_cluster_related_to_STAR_Methods_Quantification_and_Statistical_Analysis
Genes (62): AARS1, ACY3, ARHGAP25, ATP6V1B2, BOLA1, BPHL, C14orf119, CASP3, CCDC51, CCDC86, CD200, CHCHD4, CHD7, CSE1L, CSF1R, CSTF1, DNAJA3, EMILIN1, FADD, FANCL, FAR2, FYB1, GNPDA1, HBA2, HBG2, HMGCL, IGF2BP1, IGF2BP3, IGFBP2, INKA1, INTS14, JPT2, MACROH2A2, MFAP1, MIX23, MKKS, MRM2, MRPL39, MTERF3, MTRFR, NRROS, NUP62, OBI1, PMS1, POLR1G, PRKAB1, PRSS21, RAB7B, RFC3, RNF34, RPS6KA1, SDAD1, SLA, STK38, TASL, TIPE2, TMEM60, UBL4A, UMPS, VAPB, WDHD1, WDR77

Column: mmc7.xlsx-cl5_FBM_vs_other_tissues-Supplemental_Table_6_Significantly_upregulated_genes_for_each_tissue_per_cluster_related_to_STAR_Methods_Quantification_and_Statistical_Analysis
Genes (50): ADAM17, ADGRE5, C16orf54, CCL3, CCL3L1, CCL4, CD83, CDC42EP3, CSRNP1, CXCL3, CXCL8, DPH3, FBLN1, H2AC6, H2AC8, H2BC21, HSPA1A, ICAM1, ID1, IER3, KLF2, KLF4, LMNA, MAFF, MARCKS, MS4A3, NINJ1, PLAUR, PLK3, PRTN3, PTGER2, PTGS2, PTS, PTX3, RASGEF1B, RGCC, RGS1, RGS2, RHOB, S100A10, SERTAD1, SKIL, STK17A, TAGAP, TIPARP, TNFAIP3, TNFRSF12A, TOB2, TRIB1, UBE2D1

Column: mmc7.xlsx-cl5_PBM_vs_other_tissues-Supplemental_Table_6_Significantly_upregulated_genes_for_each_tissue_per_cluster_related_to_STAR_Methods_Quantification_and_Statistical_Analysis
Genes (285): A1BG, AAK1, ABHD17A, ACADS, ADCK2, ADNP, AFF1, AGPAT5, AGTPBP1, AGTRAP, AHNAK, AIG1, AKNA, AKR1C3, AKT1, ALCAM, ANKRD44, ANXA2, ANXA5, ARFGEF1, ARHGAP22, ATF7IP, ATL3, ATP2B4, ATP8B4, AVEN, BCL7C, BCR, BLVRB, BOD1, BRCA1, BRD1, BRI3BP, BSPRY, C1orf21, C8orf82, CAMKK2, CARS2, CAST, CAVIN2, CBR1, CCDC125, CCDC152, CCNY, CCPG1, CD38, CD84, CEBPD, CENPB, CEP57L1, CHD3, CITED4, CLDN10, CLEC12A, CLMB, CLPTM1L, CLTC, COPRS, CPT1A, CREBZF, CRYBG1, CSNK1G2, CSNK2A2, CST7, CTSG, CTSZ, CXCR4, CYFIP1, DDX42, DEAF1, DIPK1B, DOCK11, DOCK8, DST, DTX3L, DUS1L, ECI1, EIF4G3, EMID1, EMILIN2, ENDOG, ENTR1, EPHB6, EREG, FAF1, FAM107B, FAM117A, FAM120A, FAM89B, FBRSL1, FCHSD2, FHL1, FKBP5, FLNA, FLNB, FLT3, FNDC3B, FRYL, FUT7, GATAD1, GATD3, GBP2, GLS, GPSM2, GRK6, GSK3A, GTPBP6, H2AC25, HDGFL2, HERC5, HEXD, HGF, HLA-DQB1, HLA-F, IFI27L2, IKBIP, IL17RA, IL18, IL6R, IMPA2, IRAK1, IRF2, ITPR2, JAK3, JMJD8, KIAA0930, KIAA2013, KIT, KLF13, KLF9, KMT2B, KMT5A, KRT18, LGALS3BP, LIMA1, LKAAEAR1, LNPEP, LPGAT1, LRRC75A, LYST, MAN1A1, MAP3K4, MBD2, MBD3, MDN1, MFSD12, MGLL, MIB1, MLH3, MLLT6, MMS22L, MPND, MPRIP, MSL1, MSRB3, MT-ATP8, MT-ND6, MTURN, MXI1, MYO5C, NAALADL1, NCK2, NCOR2, NELFB, NFIC, NFX1, NIBAN1, NIN, NMNAT3, NPDC1, NSMCE3, NT5DC2, NUDT2, NUMA1, NUP214, OGT, ORAI1, OSBP, PARP4, PAWR, PAXBP1, PCNX1, PCNX4, PHACTR2, PHC2, PHKB, PLAAT4, PLCB1, PLXND1, PPP1R35, PRH1, PRKX, PROM1, PTMS, PTPN11, PTPRA, PURA, R3HDM1, R3HDM2, RABGAP1, RABL6, RALGPS2, RCC1L, RCOR1, RETREG2, RNASE2, RNF169, RNF213, RNPEPL1, ROCK2, RPAP2, RRP36, RUFY1, RUNX2, SAMD1, SAP30, SERPINB8, SETDB2, SFT2D2, SIPA1, SLC25A28, SLC25A29, SLC2A4RG, SLC2A5, SLC40A1, SLC66A2, SMAP2, SMARCD2, SMIM10, SOS1, SOX12, SPARC, SPPL2B, SQOR, SUCNR1, SUN2, SYK, TAF10, TASOR, TASOR2, TBC1D1, TBC1D2B, TCF12, TFEC, TGFBRAP1, THAP12, THRA, TIMP2, TMEM131, TMEM203, TMEM238, TMEM259, TMT1A, TRAF5, TRAPPC12, TRIM14, TRIM22, TRIOBP, TRPM7, TSPAN33, TSPOAP1, TSR3, TTF2, UBAC1, USF2, UTRN, VAV3, VEGFB, VKORC1L1, VPS13A, XAF1, YPEL3, ZBED3, ZBTB20, ZBTB7A, ZDHHC2, ZFX, ZMYM4, ZNF37A, ZNF439, ZNF609, ZNF652, ZNF787, ZNF91, ZNRF1

Column: mmc7.xlsx-cl5_ABM_vs_other_tissues-Supplemental_Table_6_Significantly_upregulated_genes_for_each_tissue_per_cluster_related_to_STAR_Methods_Quantification_and_Statistical_Analysis
Genes (292): ABHD17C, ACBD5, ADNP2, AGO4, AKAP8L, AKT1, ALDH1A1, ANKHD1, ANKRD13A, ANKRD13D, ANXA2, AP1G1, AREG, ARID5A, ARL8A, ARL8B, ARRDC3, ASXL1, ATAD2B, ATG14, ATOSA, AUTS2, AVP, AZU1, B4GALT1, BCL3, BCL6, BCR, BEX1, BHLHE40, BLTP3B, BPNT2, BRD1, BRF1, BSPRY, BTAF1, BTG2, BTG3, CA2, CBX4, CCDC71L, CCNY, CD151, CDKN1B, CDKN2D, CEBPB, CENPB, CHPT1, CHRNB1, CHSY1, CISH, CLDND1, CLU, CNOT11, COG3, CREB3L2, CSGALNACT2, CSNK1E, CSNK1G2, CSNK2A2, CST7, CTDP1, CYLD, CYTH1, DCTN4, DDIT4, DENND11, DENND5A, DMXL1, DNM2, DUS1L, DYNC1LI2, DYNLL2, DYRK1A, EMID1, EP300, EREG, ERO1A, FAF1, FAM76B, FAM91A1, FBRS, FEM1B, FHIP2A, FHL1, FNDC3B, FOSL2, FOXK2, FURIN, GAB2, GLTP, GNA12, GNA13, GOLGA8A, GPR27, GRAMD4, GSK3A, GTPBP6, H2AC25, HAPSTR1, HAUS3, HBB, HDGFL3, HECTD4, HLA-DQA1, HLA-DQB1, HLA-F, HSPA13, ID1, IER5, IFI27L2, INAFM2, INO80D, IP6K1, IRAK1, IRS2, ITCH, JDP2, JMY, JOSD1, KBTBD11, KCMF1, KDM3A, KLF13, KLF9, KLHL24, KLHL5, KMT5A, LATS2, LPGAT1, LRRC37B, LRRC75A, MAP3K2, MAPKAPK2, MBD2, MED13, MED23, MEF2D, METRNL, MEX3C, MGAT4A, MGAT4B, MPND, MPRIP, MSANTD3, MSRB3, MT-ATP8, MTMR6, MTURN, MXD1, MXD4, MXI1, MYO5C, MYO9B, N4BP2L1, NAALADL1, NCOA1, NEGR1, NFIC, NFIL3, NFKBIE, NIBAN1, NPDC1, NSMCE3, NT5M, NUP98, OGFRL1, OPA1, OSBP, OSGIN2, OSM, PCIF1, PDE4D, PDXK, PDZD8, PER1, PFKFB3, PHACTR4, PHC2, PHC3, PHF10, PHF12, PLEKHA3, PLEKHM2, PPM1A, PPP3R1, PPP6R3, PRKAR2B, PRNP, PROK2, PSTK, PTAR1, PTBP2, PTMS, R3HDM4, RAB11FIP2, RAB21, RANBP9, RBM15B, RBM38, RC3H2, RELB, RELL1, RESF1, RFNG, RICTOR, RIN3, RLF, RNF103, RNF144B, RNF166, RNF169, RNF38, RREB1, RUNX2, RYBP, SAMD1, SEC14L1, SELENOO, SERAC1, SERPINE2, SESN3, SETD7, SFT2D2, SH3BP5, SH3GLB2, SIK3, SKI, SKIL, SLC2A3, SLC2A4RG, SLC35E1, SLC66A2, SLC7A5, SLC9D1, SLCO3A1, SMAP2, SOCS3, SOD2, SOS2, SPARC, SPNS2, SPRY1, SSH2, SYAP1, SYNJ2, TAF1, TAMALIN, TAPT1, TCEAL3, TET2, THAP12, THEMIS2, TLE3, TLK2, TMED8, TMEM167B, TMEM238, TPD52, TRAPPC10, TRIM8, TSPAN33, TSPOAP1, TSPYL2, TUSC1, UBE2H, UIMC1, UNK, USF2, USF3, USP12, USP36, USP7, UTY, VEGFB, VTI1A, WASL, WHAMM, YTHDF1, ZBED3, ZBTB21, ZBTB8A, ZDHHC2, ZEB1, ZFP91, ZNF12, ZNF254, ZNF350, ZNF598, ZNF639, ZNF787, ZRANB1

Column: mmc7.xlsx-cl6_eFL_vs_other_tissues-Supplemental_Table_6_Significantly_upregulated_genes_for_each_tissue_per_cluster_related_to_STAR_Methods_Quantification_and_Statistical_Analysis
Genes (59): ACY3, ADGRG1, AIMP2, ARHGAP25, ARID3A, ARMC6, BANK1, BLK, C14orf119, CCS, CD244, CD7, CHLSN, CNN2, CORO1B, COTL1, CYBB, CYTH4, DENND6B, ENAM, FARSA, FCER1G, GFI1B, GSN, HBG2, HEMGN, ID3, IGF2BP1, INKA1, ITGB7, JPT2, KATNB1, KEAP1, LCK, LEF1, MAD1L1, MAEA, MFAP1, MLLT11, MRM2, MRPL50, NEK6, NFYC, NRROS, POU2F2, PPP1R14A, RASAL3, RPA1, SFMBT2, SHKBP1, SLA, SPOP, SUSD3, TASL, TBC1D10C, TPM2, TSG101, VPS72, WDR77

Column: mmc7.xlsx-cl6_FBM_vs_other_tissues-Supplemental_Table_6_Significantly_upregulated_genes_for_each_tissue_per_cluster_related_to_STAR_Methods_Quantification_and_Statistical_Analysis
Genes (32): ADGRE5, ANXA1, ATF3, CCL3, CD83, CXCL8, DNAJB1, DUSP10, DUSP2, EGR1, HSPH1, IRS2, KLF2, KLF4, LMNA, MARCKS, MFAP4, MKNK2, PIM1, PLEK, PRTN3, PTPRE, RASGEF1B, RGCC, RGS1, RGS2, RHOB, TMEM243, TNF, TNFAIP3, ZFP36L1, ZNF791

Column: mmc7.xlsx-cl6_PBM_vs_other_tissues-Supplemental_Table_6_Significantly_upregulated_genes_for_each_tissue_per_cluster_related_to_STAR_Methods_Quantification_and_Statistical_Analysis
Genes (216): ABHD17A, ADD1, AFF1, AHCYL1, AKR1C3, AKT1, ALYREF, ANKRD13D, ANKRD26, ANXA5, AREG, ARFGEF1, ARL4C, ARRDC2, ATP2B4, BAHCC1, BCL7C, BCR, BLNK, BOD1L1, BRD1, BRI3, CALCOCO2, CARS2, CASP8, CAST, CBFA2T3, CBX4, CCNY, CFAP97, CIITA, CLPTM1L, CLTC, COPRS, CPT1A, CREBZF, CRTAP, CSNK1G2, CSNK2A2, CST3, CTDNEP1, DDX42, DGKZ, DMAC2L, DNAJC21, DNTT, DST, DUS1L, ECI1, EIF3B, EIF4G3, EMID1, ERG, ESYT2, ETS1, ETV6, EXOSC6, FAM120A, FAM228B, FAM89B, FCHSD2, FHL1, FKBP5, FLNB, FLT3, FMNL1, FRMD4B, GALNT1, GAS7, GATAD1, GBP4, GLS, GNA12, GPSM2, GRK2, GTPBP6, H1-4, HDGFL2, HDGFL3, HEBP2, HEXD, HLA-DQB1, HLA-F, HOXA10, HPS4, IFITM3, IL18, IMPA2, IRAK1, KCMF1, KDM1A, KLF13, KLF3, LAIR2, LMO2, LPGAT1, MAN1A1, MAP2K2, MAP4, MAP7, MAPKAPK2, MAT2A, MBD2, MBD3, MBP, METRNL, MLLT6, MLXIP, MME, MMP24OS, MOB1B, MPHOSPH9, MPRIP, MT-ATP8, MXD4, MYLK, MYO5C, NEGR1, NENF, NFIC, NIN, NUMA1, OGT, PAWR, PAXBP1, PDCD7, PDE4B, PDE7A, PHC2, PLAAT4, PLCB1, PLEKHA3, PLEKHO1, PPIP5K2, PPP1R35, PRH1, PSMG4, PTPN11, PTPRA, PURA, PURB, QKI, R3HDM2, RABL6, RBM15B, REPIN1, RESF1, RETREG1, RHPN1, RNF125, RPAP2, RSRC1, RUFY3, S100Z, SAMD1, SAMD9L, SCAI, SDK2, SH3GLB2, SIPA1, SLC2A4RG, SLK, SMAP2, SMARCD2, SMARCE1, SSBP4, STK24, STT3B, STUB1, SUZ12, SYNJ2BP, TAF10, TARBP1, TASOR, TCEA2, TGFBRAP1, THAP12, THRA, TLK1, TM9SF3, TMEM259, TNFSF13B, TNK2, TP53INP1, TRAF5, TRIM22, TRIM56, TSPAN3, TSPO, TSR3, UBASH3B, UBE2M, UBL3, UBTF, URI1, USF2, USP34, USP7, UTRN, VAV3, VEGFB, VPS13A, VPS13C, XAF1, YPEL3, ZBED3, ZBTB20, ZBTB44, ZDHHC2, ZMIZ1, ZMYM4, ZNF33A, ZNF37A, ZNF439, ZNF787, ZNRF1

Column: mmc7.xlsx-cl6_ABM_vs_other_tissues-Supplemental_Table_6_Significantly_upregulated_genes_for_each_tissue_per_cluster_related_to_STAR_Methods_Quantification_and_Statistical_Analysis
Genes (191): ACBD3, ADNP2, AHNAK, AKT1, ALDH2, ANXA1, AP1G1, AREG, ARL4C, ARL8A, ARMCX3, ARRDC2, ARRDC3, ASXL1, BACH1, BCL7C, BCR, BEX2, BRD1, BRF1, BRI3, BTG2, BTG3, CBX4, CCDC6, CCNT1, CCNY, CDC14A, CDKN1B, CHPT1, CHST11, COG3, CREB3L2, CREBRF, CSGALNACT2, CSNK1E, CST3, CTDSPL2, CYLD, CYTH1, DNM2, DST, DYNC1LI2, DYNLL2, EP300, EXOSC6, FAM76B, FBXO3, FHIP2A, FOXK2, GAB2, GABPB1, GNA12, GNA13, GOLGA8A, HAPSTR1, HAUS3, HBB, HBP1, HDGFL3, HOXA10, IER5, IL18, INAFM2, IP6K1, IRAK1, JARID2, JDP2, JOSD1, KCMF1, KDM3A, KLF13, KLF16, KMT5A, LCOR, LITAF, LMO2, LPGAT1, LRRC26, LRRC75A, MAP3K2, MAP3K8, MBD2, MED13, MED23, MEF2D, MEX3C, MGAT4A, MGRN1, MME, MOB1B, MPRIP, MSANTD3, MSRB3, MT-ATP8, MTURN, MXD4, MYLK, MYO9B, N4BP1, N4BP2L1, NEGR1, NFIL3, NPDC1, OGFRL1, OSBP, OSER1, OSGIN2, PCIF1, PDZD8, PHC2, PNPLA2, PPM1A, PTAR1, PTBP2, PTGER4, QKI, R3HDM4, RAB11FIP1, RAB11FIP2, RAB21, RANBP9, RBM33, RBM38, RESF1, RFLNB, RFNG, RICTOR, RIOK3, RLF, RNF103, RNF125, RNF19A, RNF38, RRBP1, RUNX2, SAMD1, SCARB2, SDK2, SEC14L1, SERPINE2, SETD7, SFSWAP, SFXN1, SH3BP5, SH3GLB2, SH3RF1, SIAH1, SIK3, SLC35E1, SLK, SMG6, SMIM3, SNRK, SOCS3, SOD2, SP3, STAT3, STK24, SYNJ2, TAF1, TAMALIN, TAPT1, TGFBRAP1, TLK2, TMEM41B, TP53INP1, TRAF5, TRAPPC10, TRIM24, TRIM8, TRPS1, UBE2M, UBE2Q2, UBL3, UBXN7, UNK, USP12, UTY, VEZF1, WHAMM, ZBED3, ZBTB21, ZBTB7A, ZDHHC2, ZNF254, ZNF395, ZNF639, ZNF652, ZNF787, ZRANB1

Column: mmc7.xlsx-cl7_eFL_vs_other_tissues-Supplemental_Table_6_Significantly_upregulated_genes_for_each_tissue_per_cluster_related_to_STAR_Methods_Quantification_and_Statistical_Analysis
Genes (88): ACTL6A, AIFM1, AIMP2, ARHGAP25, ATP6V1B2, BRCA1, C14orf119, CALCRL, CASP3, CD7, CDCA4, CENPW, CISD1, CPT2, CSE1L, CSTF1, CTHRC1, CTPS1, DNAJA3, ELP6, EXOSC3, FAM43A, FAR2, FASTKD4, FBLN1, FEN1, GART, GFI1B, GMNN, HBA2, HBG2, HK1, IGF2BP1, IGF2BP3, IGFBP2, INKA1, INTS14, JPT2, LTB, MACROH2A2, METTL13, MIX23, MRM2, MRPL17, MRPL35, MRPL39, MTLN, MYCBP, NEK6, NRROS, NUDCD1, NUP62, OBI1, ORC6, PDLIM1, PDLIM7, POLR3K, PPIF, PPIL1, PSME3, PTGES2, PYCR1, RAC3, RARS1, RFC3, RNF34, RRM1, RRP7A, RRS1, SAE1, SAMSN1, SASH3, SLA, SLC1A5, SLC29A1, SLC43A3, STXBP2, SURF6, TIMP3, TPM2, TRH, UBE2T, UMPS, WDHD1, WDR3, WDR77, ZBTB16, ZWINT

Column: mmc7.xlsx-cl7_FL_vs_other_tissues-Supplemental_Table_6_Significantly_upregulated_genes_for_each_tissue_per_cluster_related_to_STAR_Methods_Quantification_and_Statistical_Analysis
Genes (12): ARL4A, DDIT3, DUSP10, HERPUD1, HSPA1A, IQGAP1, JAML, KLF4, LMNA, RGCC, RGS2, TIPARP

Column: mmc7.xlsx-cl7_FBM_vs_other_tissues-Supplemental_Table_6_Significantly_upregulated_genes_for_each_tissue_per_cluster_related_to_STAR_Methods_Quantification_and_Statistical_Analysis
Genes (18): ANXA1, C16orf54, CD83, CXCL8, DUSP2, ID2, KLF2, KLF4, LGALS1, LMNA, MARCKS, PLIN2, PNP, RGCC, RGS1, SERTAD1, SLC25A33, TIPARP

Column: mmc7.xlsx-cl7_PBM_vs_other_tissues-Supplemental_Table_6_Significantly_upregulated_genes_for_each_tissue_per_cluster_related_to_STAR_Methods_Quantification_and_Statistical_Analysis
Genes (179): ABHD17A, ABLIM1, AHCYL1, AHNAK, AKR1C3, AKT1, ALCAM, ALYREF, ANXA1, ANXA5, AREG, ARFGEF1, ARHGAP22, ATP2B4, ATP8B4, AVP, BCL2, BCL7C, BCR, BLVRB, BRI3, C1orf21, CARS2, CASP8, CAST, CCDC57, CCNY, CD38, CD81, CDK13, CEBPA, CLDN10, CLPTM1L, COPRS, CPT1A, CREBZF, CRHBP, CSNK1G2, CSNK2A2, CTDNEP1, CTSZ, CXCR4, DEAF1, DIAPH1, DIPK1B, DST, DUS1L, ECI1, EIF4G3, EMB, EMID1, EREG, ESYT2, EVA1B, EXOSC6, FAF1, FAM117A, FAM120A, FAM89B, FHL1, FKBP5, FLT3, GALNT1, GATAD1, GATD3, GLS, GOLGA8B, GPSM2, GRK2, GRK6, GTPBP6, H1-4, H2AC25, HDGFL2, HEXD, HLA-F, HSH2D, HUWE1, IFI27L2, IL18, IMPA2, IRAK1, ITPR2, KDM1A, KIT, KLF13, KRT18, LAIR2, LKAAEAR1, LRRC75A, MAN1A1, MAP1A, MAP2K2, MBD2, MBP, MED13L, MGLL, MMP24OS, MPO, MPRIP, MSRB2, MSRB3, MT-ATP8, MT-ND6, MTURN, NAALADL1, NCK2, NCOR2, NDN, NFIC, NIN, NPDC1, NPW, NUDT8, NUMA1, ORAI1, PACS1, PARP4, PAWR, PAXBP1, PCNX4, PDCD7, PHACTR2, PHKB, PLAAT4, PLCB1, PLEKHO1, PPP1R14B, PPP1R35, PRPF8, PTMS, PTPN18, PTPRA, PURA, R3HDM2, RABGAP1, RABL6, ROCK2, RUFY1, SAMD1, SAP30, SIPA1, SLC25A29, SLC2A4RG, SLK, SMAP2, SMIM10, SOD2, SPARC, SPPL2B, STK17B, SUN2, SYK, TAF10, TBC1D1, TGFBRAP1, THAP12, TMEM203, TMEM238, TMEM259, TNFSF13B, TNRC18, TRAF5, TRIM56, TSPAN33, UBAC1, UBE2M, USF2, VAV3, VEGFB, VPS13A, VPS13C, XAF1, YPEL3, ZBED3, ZBTB20, ZNF37A, ZNF787, ZNRF1

Column: mmc7.xlsx-cl7_ABM_vs_other_tissues-Supplemental_Table_6_Significantly_upregulated_genes_for_each_tissue_per_cluster_related_to_STAR_Methods_Quantification_and_Statistical_Analysis
Genes (297): ACBD3, ADNP2, AFTPH, AHNAK, AKAP8L, AKT1, ALYREF, ANKRD13D, ANXA1, AP1G1, AREG, ARHGAP5, ARID2, ARID5A, ARL8A, ARRDC3, ASXL1, ATOSA, AVP, BACH1, BCL3, BCL7C, BCR, BEX1, BEX5, BHLHE40, BIRC2, BRAF, BRD1, BROX, BTG2, BTG3, CALN1, CASP2, CAST, CCNY, CD81, CDADC1, CDC14A, CDKN2D, CEBPB, CHPT1, CHST11, CLEC2B, CLIP1, CNOT11, COG3, COPA, CPPED1, CREBRF, CRHBP, CSGALNACT2, CSNK1E, CSNK1G2, CSNK2A2, CTSF, CUL3, CXCR4, CYLD, CYTH1, DCAF16, DDIT4, DENND11, DMXL1, DUS1L, DYNLL2, DYRK1A, EMID1, EP300, EREG, ETFDH, EXOSC6, FAM76B, FAM91A1, FBRS, FBXO11, FHIP2A, FHL1, FMNL1, FOSL2, FURIN, GADD45B, GALNT1, GINM1, GLTP, GNA12, GOLGA8A, GRK2, GTPBP6, H2AC25, HAPSTR1, HAUS2, HBB, HDGFL3, HLA-DQB1, HNRNPL, HOXB4, ID1, IER5, IFI27L2, IL18, INAFM2, INO80, INO80D, IP6K1, IRAK1, IRAK3, IREB2, ITPRID2, JARID2, JMY, JOSD1, KAT6A, KAT7, KCMF1, KDM3A, KLF10, KLF13, KLF9, KLHL24, KMT5A, KPNA4, LATS2, LCOR, LITAF, LPGAT1, LRRC37B, LRRC75A, MAFF, MAML3, MAP3K2, MAP3K8, MAPKAPK2, MBD2, MED13, MED13L, MED23, MEX3C, MGAT4A, MGLL, MMP24OS, MPRIP, MSANTD3, MSRB3, MT-ATP8, MTURN, MXD1, MXD4, MXI1, MYO9B, N4BP2L1, NBL1, NEDD4L, NFAT5, NFIC, NFKB1, NPDC1, NR1H2, NT5M, NUP98, OGFRL1, OPA1, OSBP, OSER1, OSGIN2, PCDH9, PCGF5, PCIF1, PDZD8, PER1, PHACTR4, PHC2, PHC3, PHTF1, PIM3, PLEKHA3, PLEKHM2, PLEKHO1, POM121, POM121C, PPM1A, PPP1R35, PPP4R3A, PPP6R3, PRKCH, PRKD3, PSME4, PTBP2, PTMS, PTPN1, PURB, QKI, R3HDM4, RAB11FIP2, RAB21, RAP2B, RBM15B, RBM33, RBM38, RC3H2, RELA, RELB, RFLNB, RFNG, RICTOR, RIOK3, RLF, RNF103, RNF144B, RNF145, RNF166, RNF168, RNF169, RNF19A, RNPC3, RRBP1, RYBP, SAMD1, SEC14L1, SECISBP2L, SERAC1, SERINC1, SESN3, SETD7, SFSWAP, SFT2D2, SH3GLB2, SIK3, SKI, SKIL, SLC2A3, SLC35D2, SLC66A2, SLC9D1, SLK, SMIM3, SOCS3, SOD2, SPAG9, SPARC, SSH2, STK17A, SYAP1, SYNJ2, TAF10, TAMALIN, TAPT1, TBC1D15, TCEAL3, TET2, TGFBRAP1, THAP12, THEMIS2, TLE3, TLK2, TMEM238, TMEM41B, TRAPPC10, TRIM24, TRIM38, TRIM8, TSPYL2, TTC21B, TUSC1, UBALD2, UBE2H, UBE2M, UBXN2A, UBXN7, UNK, USF2, USF3, USP12, USP34, USP36, UTY, VEGFB, VTI1A, WHAMM, WWC3, YES1, YPEL3, ZBED3, ZBTB20, ZBTB21, ZBTB43, ZBTB8A, ZFAND2A, ZFP91, ZNF254, ZNF43, ZNF639, ZNF652, ZNF766, ZNF787, ZNF83, ZRANB1

Column: mmc7.xlsx-cl8_eFL_vs_other_tissues-Supplemental_Table_6_Significantly_upregulated_genes_for_each_tissue_per_cluster_related_to_STAR_Methods_Quantification_and_Statistical_Analysis
Genes (86): ACAA2, ACAT2, ACTL6A, ADSS2, ARID3A, ATAD5, ATP6V0E1, BIN1, BRCA1, BRD3, BTK, CAPG, CD200, CDCA7, CDK4, CHCHD10, CNP, COQ5, CORO1B, CTPS1, DAXX, DDX1, ECI2, EIF2S1, FAIM, FARSA, FBXW7, FEN1, GALNT2, GAMT, GEMIN7, GNL3, HBG2, HDDC2, IARS1, IL7R, INKA1, IPO5, ITGA4, JCHAIN, JPT1, LSP1, LY6E, LY86, MAD1L1, MAPKAPK3, MCM2, MCM3, MCM6, MFAP1, MLLT11, MRPL10, MRPL15, MRPL17, MYO1G, NIBAN3, NMRAL1, NOLC1, NUP37, NUP93, PDHB, POLR3K, PPA2, PPP1R8, PRDX2, PRIM1, PSMB5, PSMD14, PTP4A3, RAB8A, RFC2, RGS10, RGS19, SDAD1, SELL, SLC39A3, STK25, SUSD3, TIMM44, TPM2, UBA3, UBE2T, UNG, UTP6, VDAC3, YARS1

Column: mmc7.xlsx-cl8_FBM_vs_other_tissues-Supplemental_Table_6_Significantly_upregulated_genes_for_each_tissue_per_cluster_related_to_STAR_Methods_Quantification_and_Statistical_Analysis
Genes (28): ARL4A, CCN2, CD83, CFAP20, CITED2, CKS2, CXCL8, DNAJB1, DUSP6, EIF4A1, EIF4A3, H2BC21, HERPUD1, HSPB1, ID2, KLF2, KLF4, MAP3K8, MRPL18, MYLIP, PCLAF, PIM1, PRTN3, RGCC, RHOB, TAGAP, TNFAIP3, TUBB4B

Column: mmc7.xlsx-cl8_PBM_vs_other_tissues-Supplemental_Table_6_Significantly_upregulated_genes_for_each_tissue_per_cluster_related_to_STAR_Methods_Quantification_and_Statistical_Analysis
Genes (121): ANKRD11, ANKRD12, ARID1B, ARMH1, ATM, AUTS2, BACH2, BAZ2A, BAZ2B, BCR, BOD1L1, BRD7, BRI3, CALCOCO2, CCM2, CD81, CDC42SE2, CDK13, CDK9, CDS2, CDV3, CENPC, CEP135, CLINT1, CNOT6L, CSNK1G2, CTBP2, CUX1, CYFIP2, DPP7, ERG, ERO1B, ETV6, FOXO1, GBP4, GLRX5, GRK2, H1-3, H1-4, HDGF, HEBP2, HLA-DMB, HLA-DQB1, HLA-F, HNRNPL, HPS4, IQGAP2, ISG20, JARID2, KLF3, KMT2A, KPNA4, LHPP, LMO2, MACF1, MAP2K2, MAP4K4, MAPKAPK2, MAZ, MBP, MDM2, MED13L, MME, MOB1A, MT1X, MYH9, MYLK, N4BP2L1, NCK2, NEIL1, NR3C1, NRIP1, PDE4B, PIK3AP1, PIK3R1, PKN2, PPP1R14B, PTAR1, PTEN, RAG1, RALBP1, RBM38, REPIN1, REST, RNF125, RNF213, RSRC1, SCARB2, SH3TC1, SIAH2, SLC44A1, SMAD1, SMARCA2, SMARCD2, SMIM3, SNF8, STT3B, SUN2, SYK, SYNE3, TAF10, TAF15, TAPT1, TLN1, TP53INP1, TRIM28, TRIM44, TRIM8, TSPAN14, TSPO, TTC7A, TXNIP, TXNL4A, UBALD2, UBE2M, USP15, USP34, UTRN, VPS13C, XPO1, YPEL3

Column: mmc7.xlsx-cl8_ABM_vs_other_tissues-Supplemental_Table_6_Significantly_upregulated_genes_for_each_tissue_per_cluster_related_to_STAR_Methods_Quantification_and_Statistical_Analysis
Genes (259): ADAR, ADNP, ADNP2, AFF4, AGFG1, AKAP13, AKAP17A, ALYREF, AMFR, ANKLE2, ANKRD12, APLP2, ARAP2, AREG, ARID5A, ASXL1, ATAD5, BAALC, BAZ2A, BCR, BOD1L1, BRAF, BRD1, BRI3, BRWD1, BTBD3, CBX4, CCDC186, CCDC50, CCDC6, CCNT2, CCNY, CD2AP, CDC40, CDC42SE2, CDK9, CDKN2D, CDS2, CDV3, CELF1, CEP170, CFLAR, CHD2, CHML, CHPT1, CHST11, CLINT1, CNOT2, COMMD9, CPT1A, CREBBP, CSNK1E, CSNK1G2, CTBP2, CTDSPL2, CUL5, CYGB, CYLD, DAZAP1, DCP1A, DDB1, DDIT4, DDX39B, DDX3Y, DDX42, DGKD, DNAJB14, DNAJC2, DSTN, DYNC1H1, DYNC1LI2, DYRK1A, DYRK2, E2F1, EIF2AK2, EIF3B, ELF2, ELOA, ENTPD4, EP300, EPS15, EXOSC6, FAM76B, FAM91A1, FBXO11, FBXO33, FNBP4, FOXO1, GAB2, GALNT2, GLRX5, GLS, GNA12, GNA13, GNB4, GOLGA4, GRAMD1B, GRK2, GUCD1, HAPSTR1, HEBP2, HELLS, HHIP, HIF1A, HNRNPL, INAFM2, INO80D, INTS10, IP6K1, ISG20, JARID2, KAT6A, KAT6B, KCMF1, KDM3A, KLF13, KLF16, KLF3, KLHL24, KMT2C, KPNA4, KPNA6, LCOR, LDLRAD4, LENG8, LNPEP, LRRC57, LRRC58, MAN1A1, MAP2K2, MAP4K4, MAPKAPK2, MAX, MBD2, MBTPS1, MED13L, MED23, MED6, MEF2D, MEX3C, MIER1, MKNK2, MPRIP, MT-ATP8, MT1X, MTA1, MXD4, MYH9, NIN, NPY, NRAS, NSD2, NSMCE4A, NUP88, OGFRL1, PAFAH1B2, PAIP1, PAN3, PARP14, PAXBP1, PCGF5, PCIF1, PDS5A, PHC2, PHF10, PHF3, PIK3CA, PIK3R1, PJA2, PLEKHA3, PPP2R5C, PRCC, PRDM2, PRRC2B, PUM1, QKI, RANBP2, RAP2B, RB1CC1, RBM33, RBM38, RBM5, RC3H1, RELL1, RERE, RFC1, RICTOR, RIOK3, RLF, RMND5A, RNF19A, RYBP, SCARB2, SELENOO, SETD2, SF3A2, SFT2D2, SFXN1, SIAH1, SMAP2, SMC5, SMCHD1, SNRK, SP3, SPAG9, SPCS3, SPPL2B, STAT5A, STT3B, SUCO, SUPV3L1, SUZ12, SYNE3, SYVN1, TAF10, TAPT1, TBC1D15, TBL1XR1, TCF7L2, TGFBRAP1, THEMIS2, TLK1, TLK2, TMF1, TNPO1, TP53INP1, TRIM24, TRIM33, TSC22D2, TSTD1, UBA6, UBALD2, UBL3, UBN1, UBR5, UBXN7, UIMC1, UNK, USF2, USP15, USP22, USP33, USP34, USP7, VPS13A, VTI1A, WDR43, WHAMM, YAF2, YPEL2, ZBTB10, ZFP91, ZFR, ZFX, ZNF292, ZNF431, ZNF644, ZNF766, ZNF92

Column: mmc7.xlsx-cl9_eFL_vs_other_tissues-Supplemental_Table_6_Significantly_upregulated_genes_for_each_tissue_per_cluster_related_to_STAR_Methods_Quantification_and_Statistical_Analysis
Genes (98): ADORA2B, ANKRD46, ARHGAP6, ARHGEF39, ARL13B, ASNS, BAMBI, BEX1, CACNA2D3, CAMK1, CARD9, CCNF, CD33, CDIP1, CEP15, CHAC2, CHD7, CIDEB, CISH, CRISPLD1, CRLF3, CRPPA, CSTF2, DAB2, DCAF12, EEF2KMT, EMILIN1, FADD, FAR2, FNTB, FOXJ1, FUT8, FYN, GCSAML, GOLM1, GP9, GSN, HBG2, HEMGN, HOXB4, HPGD, IGF2BP1, IGF2BP3, IGFBP2, INTS5, KCNK6, KIFBP, KLRG1, LACTB2, LIN28B, MACROH2A2, MANBAL, MDK, MECOM, MEIS1, MEIS2, MICAL1, MLYCD, MMRN1, MPIG6B, MTERF3, NAGK, NDN, NEFH, NEK6, NINJ2, OBI1, OSGEPL1, OXSM, PECAM1, PHF23, PIMREG, PPM1H, PRSS21, PTER, PTGR1, PUDP, RAB3C, RASGRP3, RGS18, RNF146, S100A11, SACM1L, SLA2, SLC18A2, SLC35B3, SLC35B4, STXBP6, SUSD3, TIE1, TIPE2, TLNRD1, TMEM177, TNFSF10, TSLIG3A, UACA, XRCC4, ZYX

Column: mmc7.xlsx-cl9_FL_vs_other_tissues-Supplemental_Table_6_Significantly_upregulated_genes_for_each_tissue_per_cluster_related_to_STAR_Methods_Quantification_and_Statistical_Analysis
Genes (20): ATF3, BTG2, CD69, CXCL2, CXCL3, CXCL8, DDIT4, DLK1, DNAJB9, DUSP10, DUSP6, GADD45B, GATD3, H2BC5, LDLR, MAFF, MSMO1, RGS1, RGS2, TIPARP

Column: mmc7.xlsx-cl9_FBM_vs_other_tissues-Supplemental_Table_6_Significantly_upregulated_genes_for_each_tissue_per_cluster_related_to_STAR_Methods_Quantification_and_Statistical_Analysis
Genes (58): AHNAK, ANXA1, ARG2, ATF3, B9D2, BBC3, C16orf54, CSRNP1, CXCL8, DDIT4, DUSP6, GADD45B, GATD3, GYPB, H2AC6, H2BC21, H4C2, HSPA1B, ID1, ID2, IER3, KLF2, KLF4, LDLR, LTB, MAFF, MAP3K8, MAP9, MKNK2, MLF1, MPO, NINJ1, NR4A1, NRIP3, PELO, PER1, PHACTR1, PLAUR, PLK3, PRR7, PRTN3, PTGS2, RASGEF1B, RELB, RGCC, RGS1, RHOB, S100A10, SERTAD1, SKIL, SLC35F2, STK17B, TIPARP, TMEM67, TNFAIP3, TNFRSF12A, TSC22D2, ZFY
